Paper: PMC8431553
Source: Rummagene, which extracts columns of genes from supplementary tables. Genes are given as human symbols even where the study used another organism, and not in the table's order.

Column: cancers-13-04328.nxml--Gene_1
Caption: chromosomal aberrations in different cancers, which are associated with cancer-related processes, are listed in **Table 1**  Chimeric RNAs generated due to chromosomal aberrations in different cancers and their potential functionsABLRARαRUNX1T1FLI1ERGPPARγ1SSX1SSX2NFIBMAML2ALKMYC
Genes (10): BCR CRTC1 EML4 EWSR1 MYB PAX8 PML RUNX1 SS18 TMPRSS2

Column: cancers-13-04328.nxml--Gene_2
Genes (9): ALK ERG FLI1 MAML2 MYC NFIB RUNX1T1 SSX1 SSX2
